Paper: PMC5840795
Source: Rummagene, which extracts columns of genes from supplementary tables. Genes are given as human symbols even where the study used another organism, and not in the table's order.

Column: 40425_2018_Article_328.nxml--Specificity
Caption: (CyTOF®) to extensively detect different cell lineages, activation markers, cytokines and cytotoxicity markers (Table **3**)  CyTOF panel for the phenotypic and functional analysis of immune cell subsetsDead cellsBeadsCD25CD19IL-10IL-4CD4CD8CD20CD57CTLA-4MIP-1βCD107aTNFaCD45RACD3CD28CD38HLA-DRCD33GMCSFCD14IFNγCD69TCRγδIL-17CD127IL-2CD27CD154 (CD40L)CCR7PD1Granzyme BPD-L2PerforinCD16PD-L1CD56DNA1DNA2
Genes (22): B3GAT1, CCR7, CD14, CD19, CD27, CD274, CD28, CD33, CD38, CD4, CD69, CD8A, CSF2, CTLA4, IL10, IL17A, IL2, IL4, IL7R, LAMP1, NCAM1, PDCD1LG2
